Paper: PMC8660805
Source: Rummagene, which extracts columns of genes from supplementary tables. Genes are given as human symbols even where the study used another organism, and not in the table's order.

Column: 41598_2021_3156_MOESM1_ESM.xlsx-TableS1-Unnamed_4
Caption: FDR significant transcripts were identified, 45 of which were suppressed by mimic treatment (Table **S1**)  Supplementary Information 1
Genes (34): AATF, ABCD1, ABL1, APBB1IP, ATP5F1D, ATP6V0C, CARM1, CCL20, CCNG2, CLSTN1, CMIP, CNN2, CREB3L3, CYP2B6, DDA1, EIF4EBP2, FAM222B, FKBP8, FURIN, HSPB1, ILK, INHBE, ME1, OPN3, POGLUT3, RAB11B, SEC11A, SELENON, SLC25A1, SPPL2B, SRM, SRPRA, SYNPO, TBC1D16

Column: 41598_2021_3156_MOESM1_ESM.xlsx-TableS6-Unnamed_1
Caption: FDR significant transcripts were identified, 45 of which were suppressed by mimic treatment (Table **S1**)  Supplementary Information 1
Genes (262): AADAT, AATF, ABL1, ACADSB, ACSM3, ACTN1, ADNP2, AHR, AKTIP, AMMECR1, ANKRD1, ANKRD11, ANP32B, AP1AR, AP2B1, ARAF, ARHGAP32, ARHGEF18, ARHGEF6, ATAD1, ATF7IP2, ATP5F1D, ATP6V0C, B3GALT1, BABAM1, BACH1, BCAS1, BCL9, BCL9L, BRD4, BRI3, CABLES1, CACUL1, CANX, CARM1, CCDC106, CCNK, CDC42EP1, CDIN1, CEMIP2, CGNL1, CIAO1, CIAO2B, CLSTN1, CMIP, CNN2, CNTNAP1, CREB3L3, CREBL2, CSK, CXCL5, CYP2B6, CYP39A1, DAP, DDA1, DENND1A, DGKD, DIRAS3, DPP9, DYNLL2, EDEM3, EEFSEC, EEIG1, EIF4EBP2, ENO3, EPHB4, ERBB3, ERLIN1, ERMARD, ETV6, EXT1, F8A1, FAF1, FAM120A, FAM171A1, FAM174C, FAM222B, FAM234B, FAM8A1, FGB, FKBP15, FKBP7, FKBP8, FOXK2, FOXRED2, FURIN, FUS, G6PD, GDA, GDI1, GIPC1, GLYR1, GNA11, GOLPH3L, GOT1, GRK2, H2AC21, H2BC9, H3C10, HAMP, HGSNAT, HIPK2, HSPB1, HSPB6, IL13RA1, ILK, ING4, INTS15, IPPK, IRAK2, IRGQ, ISM1, KHDRBS1, KIAA1549, KIF3A, KLC2, KLF2, KLHDC2, KLHDC7A, KMT2D, LCOR, LGMN, LNP1, MAF1, MANF, MANSC1, ME1, MED1, MEP1B, MEX3A, MEX3D, MGAT4B, MINK1, MLEC, MMD, MNAT1, MORN1, MOSPD1, MRPS35, MSTO1, MT2A, MTMR1, MTSS2, MYC, NAA60, NARS2, NCLN, NCOR2, NF2, NFIC, NFIX, NID1, NIPSNAP3B, NKIRAS2, NKX6-3, NPAS2, NSF, NUS1, OR2B6, OR4F5, OSBPL2, P4HA1, PABPC4, PCDHB5, PHB2, PIAS3, PIGB, PIGZ, PIK3R2, PIP5K1C, PLA2G4A, PLAGL2, PLOD3, PMM2, POGLUT3, POMK, PPIP5K1, PPP3CB, PRKAA2, PRKAB2, PRKAR2A, PRTFDC1, PSD3, PSENEN, R3HDM1, RAB11B, RAB8A, RANBP3, RAPGEF1, RCAN1, RMND5A, RNF10, RNF19A, RNF44, RPS28, RPSA, RRAS2, S1PR2, SARAF, SEC11A, SETD1A, SETD7, SF3A2, SFMBT1, SH2B3, SIK2, SIX5, SKI, SLC17A9, SLC23A2, SLC25A6, SLC29A4, SLC2A14, SLC2A4RG, SLC33A1, SMARCB1, SMNDC1, SPATS2L, SPRYD7, SPTSSA, SRF, SRM, SRPRA, SRSF12, STK11, SUPT4H1, TCF7L1, TET1, TEX14, TGFB1I1, THRSP, TMEM170A, TMEM222, TMEM250, TMEM263, TMUB1, TNIP1, TNRC18, TOMM40, TP53, TPD52L2, TRAF7, TRIM23, UBD, UGCG, UHMK1, UPF3B, VBP1, WASHC2C, WIPF3, YPEL5, YTHDF2, YWHAB, ZBTB18, ZBTB7A, ZC3H18, ZC3H4, ZDHHC12, ZMYND8, ZNF512, ZNF572, ZRANB3

Column: 41598_2021_3156_MOESM1_ESM.xlsx-TableS9-Table_S9_Top_20_hits_from_Targescan_7_2_The_list_of_putative_targets_comprises_2522_transcripts_STK11_is_highlighted_in_yellow
Caption: FDR significant transcripts were identified, 45 of which were suppressed by mimic treatment (Table **S1**)  Supplementary Information 1
Genes (19): CBARP, CRTC1, DLGAP4, EEF1A2, FAAP20, FKBP8, GJD3, HDAC10, NRARP, PABPC1L2A, PABPC1L2B, PCSK1N, PRSS22, RAX, RENBP, RFX1, SCRT1, STK11, VWA1
